Source: Rummagene, which extracts columns of genes from supplementary tables. Genes are given as human symbols even where the study used another organism, and not in the table's order.

Genes (6): CD274, CD276, CD47, CD8A, CTLA4, CXCR4
Column: 11307_2017_Article_1069.nxml--Molecular_target
Caption: cytotoxic attack within tumors. Anti-CD8 full size antibodies and mini-bodies labeled with Cu-64, Zr-89, F-**1**  Immuno-imaging targets and agentsPD-L1Deoxycytidine kinaseDeoxyguanosine kinaseCD8CTLA-4PD-1CD47CD11b/MHC-IITransgeneic TCRCXCR4B7-H3

Paper: PMC5406436
